Source: Rummagene, which extracts columns of genes from supplementary tables. Genes are given as human symbols even where the study used another organism, and not in the table's order.

Genes (27): ABCA7 BIN1 CASS4 CD2AP CD33 CLU CR1 ECHDC3 EPHA1 FERMT2 FRMD4A GAB2 HS3ST1 INPP5D MEF2C MTHFD1L NDUFAF6 NME8 PICALM PILRA PTK2B SCIMP SLC24A4 SORL1 SPPL2A TOMM40 TREML2
Column: mp201618a.nxml--Gene
Caption: summarized in Table 1. The results obtained for each analyzed SNP are shown in **Table 2**  Effect of candidate SNPs on conversion of mild cognitive impairment to Alzheimer's diseaseaABCA7ADAMST20BIN1CASS4CD2APCD33CLUCR1ECHDC3EPHA1FERMT2FRMD4AGAB2HS3ST1INPP5DMEF2CMS4AMTHFD1LNDUFAF6NME8PICALMPILRAPTK2BSCIMPSLC24A4SORL1SPPL2ATOMM40TREML2CWPW1

Genes (33): ABCA7 AP2A2 BIN1 CASS4 CD2AP CD33 CELF1 CLU CR1 DSG2 ECHDC3 EPHA1 FERMT2 FRMD4A GAB2 HS3ST1 INPP5D MEF2C MS4A4A MS4A6A MTHFD1L NDUFAF6 NME8 PICALM PILRA PTK2B SCIMP SORL1 SPPL2A TOMM40 TREML2 TRIP4 ZCWPW1
Column: mp201618x3.xls-Hoja1-Supplementary_table_2
Caption: Click here for additional data file

Genes (18): AP2A2 CASS4 CELF1 DSG2 ECHDC3 FERMT2 HS3ST1 INPP5D MEF2C NDUFAF6 NME8 PTK2B SCIMP SORL1 SPPL2A TREML2 TRIP4 ZCWPW1
Column: mp201618x3.xls-Hoja2-Gene
Caption: Click here for additional data file

Paper: PMC5414086
